Paper: PMC12000646
Source: Rummagene, which extracts columns of genes from supplementary tables. Genes are given as human symbols even where the study used another organism, and not in the table's order.

Column: znaf072_supplementary_data.docx-0-Gene
Genes (20): APC, ARID1A, BRAF, CCND2, CTNNB1, EGFR, ERBB2, FBXW7, JAK1, KRAS, MDM2, MYC, NF1, NRAS, PIK3CA, POLE, PTEN, SMAD2, SMAD4, TP53

Column: znaf072_supplementary_data.docx-2-Gene
Genes (16): APC, ARID1A, BRAF, CTNNB1, EGFR, ERBB2, FBXW7, JAK1, KRAS, NF1, NRAS, PIK3CA, PTEN, SMAD2, SMAD4, TP53
